Source: Rummagene, which extracts columns of genes from supplementary tables. Genes are given as human symbols even where the study used another organism, and not in the table's order.

Genes (20): B3GAT1, CCR7, CD14, CD19, CD2, CD226, CD33, CD4, CD8A, IL2RB, KIR2DL1, KIR2DS4, KIR3DL1, KLRB1, KLRC1, KLRC2, KLRD1, KLRK1, NCAM1, NCR3
Column: JEM_20161017_TableS1.xlsx-Sheet1-Antibody_specificity
Caption: Table S1 (Excel file)

Paper: PMC5460997
